Paper: PMC5630664
Source: Rummagene, which extracts columns of genes from supplementary tables. Genes are given as human symbols even where the study used another organism, and not in the table's order.

Column: 41598_2017_13092_MOESM2_ESM.xlsx-Supplementary_Table_1-Unnamed_1
Caption: The strategy of this study is illustrated in Fig. **1**  Supplementary Table 1–7
Genes (722): L1CAM VEGFD HDAC2 PTGES STIM1 PLAC1 GAST BNIP3 LEPR CXCL16 TNFRSF10B NRCAM CXCR5 ITGA2 IGF1R BSG HGF CLDN4 NOS2 EPHB4 TWIST2 PCSK1 CDC20 ACTN4 GSTP1 NR2F2 UHRF1 TOP2A PSMA7 RNF34 HPSE2 C5AR1 TXN PAK6 FUT3 ERBB2 CREBBP ROBO4 MME PRG2 DSCC1 DDX6 PXMP4 CCN1 S100A8 TGFB1 SERPINE1 EREG SLC1A5 VIM IL6 GAL HNF4A SLC16A3 ATP2A2 MCRS1 STAT1 FLT1 FUBP1 TBX2 VEGFA CCL11 PROK1 CCNE1 SOX2 LCP1 UHRF2 FCGBP MMP3 EPAS1 ADAM8 LRRC15 CEP55 AQP5 TOMM34 FAP SAA2 CXCR3 CCT5 GMNN PGF TEK CTSB PLK1 ROR2 IL23R CLDN3 EPHA2 SIPA1 MYD88 CNR1 EZR FOXP3 CCNA2 FAM3C ANXA11 CXCL1 FGFR4 LGALS1 IGF2BP3 ANXA3 PIK3CB MT1E CTSV SATB2 CARD8 STK31 HNRNPM NTRK2 PTGER2 BIRC3 FZD2 PPIL1 S100A9 TSPAN9 C3 IDO1 SERPIND1 ETV4 KHDRBS1 TYMP LMNA ZEB1 LHX4 PTGER1 PDGFRB OTUB1 LYPD3 NMT1 DPP4 SAA2-SAA4 EIF3A GADD45B VCP TNFRSF11B ANXA13 BTRC MKI67 BCL6 TESC HLA-E OLFM4 PELP1 DCLK1 LGMN PTGES2 SOD2 PRLR CLDN2 BMP4 TRO PRNP MRC2 MMP7 LTBP2 CXCL10 CXCL12 THY1 TNF MX1 PRTN3 ETS1 ANGPT1 EPB41L3 SOX9 AXL CDH1 ACTR2 ESM1 IL11 TACSTD2 BCL2L10 UBAC2 FFAR4 CDCA8 ITGA5 AFAP1L1 HMGA1 ERBB3 GSN FCGR1A IL17A MED28 ITGB4 LAMC2 CDK5RAP3 XRCC5 MMP25 LAMP3 SIRT1 STRAP WNT5A FDPS CCND1 GRB2 ELANE ITGB3 INPPL1 PTN EIF3E ZEB2 FGFBP1 RAMP3 HES1 MUC15 CDH22 PDE10A TPP1 CASK ZFX ACY1 IL11RA ARHGDIA VCAM1 HSPA5 CLU PIK3R1 PLAGL2 LETMD1 CAPN2 EPCAM FOLR1 FAS KIT MMP2 CEACAM6 EP300 PTMA TP73 KCNH2 NCOA3 GLS2 CKS1B IL4 MAGEA1 PDGFRA SET ANTXR1 PRL HS6ST2 TLR4 MEP1B PIWIL2 HIF1A RPTOR EPO PTP4A1 SLC4A2 CYP2E1 CCNB1 TNFRSF6B LMO1 IRS1 EIF4EBP1 ADORA3 ANGPT4 CARD6 ILK CDK4 CTNNB1 TKTL1 MSI1 BAG1 CCR7 SPINK1 MEP1A PRKDC CTSD ANXA2 AKAP5 MUC13 STAT5A PXN CEACAM1 CDKN2A TEAD1 DIAPH1 SEMA4D BAX TERF1 IL13RA2 MMP26 EIF5A2 FUT8 NEDD4 CDK20 LGR4 FASN AJUBA HDAC1 EBAG9 CCT2 AICDA FGFR2 CYP1B1 MCL1 FLT4 OTX1 CD276 CHD1L HIF1AN BMP7 CCL2 MUC5AC USP22 CENPH ERBB4 AKT1 ALCAM CTSS ROBO1 SLC11A2 NME1 FOSL2 CXCL14 IGF1 CSNK1E FGF8 CYBRD1 NAA10 PTP4A3 FSCN1 JAG1 CEACAM8 BDNF CEACAM5 DEK EFEMP2 CRAT MTOR PLD2 EPOR HABP2 EIF4H NOTCH1 CIP2A GPC6 SNAI2 ICAM1 TSPAN8 CLDN1 CXCR1 NDP XIAP CDK8 ATG4B CLSPN CCND3 IL13 RGCC ANXA4 MUC20 VASH1 ANXA1 CCL20 EEF2 TGFBR2 SLC16A1 WNT3A RALBP1 RAMP2 TLCD1 IGF2 AKAP10 LEP PIK3C2A MET NRP1 RHOA TIMP4 GPAA1 ID1 DVL1 NTRK3 LEF1 LPCAT4 RRM2 KDR BAD ZBTB7A SKP2 ING2 CD274 FOS PLAU KDM1A VEGFC CKS2 SIRT7 PROX1 SMYD3 METAP2 MTA1 MFAP3L BIRC5 UBE2C PTK2 FASLG CYSLTR1 FXYD5 TCF3 CSNK2A1 CYP2W1 S100A11 GRHL2 PSME3 APOBEC3G SYMPK SHC1 CRYAB BMI1 A4GALT TIE1 DNAJB6 PLA2G3 LGALS3 ANGPT2 BCL9L CD44 PIN1 TMSB4Y LGR5 PIK3R3 CXCL5 LRPPRC HNRNPK SFN TRIM28 ANXA5 PTTG1 WASF2 CCL24 CLCA1 BIRC2 CXCL8 B4GALT4 BST1 PTP4A2 BCL2 CSF3 PCSK2 CXCL13 KCNK9 CD55 SIGMAR1 RAB11A ELAPOR1 CXCR2 SRF FABP6 PITX2 TRIM29 LASP1 MMP14 TYMS S100P ACKR3 MACC1 NNMT PSMA5 TERT WNT2 IGF2BP1 CD82 BAK1 NFKB1 ECM1 TIMP1 ITGAV CACYBP PLA2G2A FOSL1 SPP1 CCL4 CSF3R EZH2 SP1 PKP3 TP53 ITGA11 HLA-G KIF2C TFF1 NFE2L2 PPM1D HSPA9 MST1R APAF1 LPCAT1 FHL2 ANGPTL4 FOXQ1 CSE1L MUC4 ZNF703 BAMBI ITGB1 EPHA1 NMT2 CHI3L1 S100A4 CTTN WNT1 BCL2L1 CDH3 RHOC LAMB3 PLA2G4A SAPCD2 PEBP4 PIK3C2B NTN1 TMEM41A AREG SERTAD2 EGFR IL1B ATP5PF PPARD MMP1 LIN28B PAK1 NPM1 SLCO1B3 EPHB2 CCN4 CHUK TFF3 PDK3 SATB1 BIRC7 SEL1L NEK2 CTNND2 TIAM1 FOXM1 NR2F6 PTGER4 TFRC SNCG IL33R CDKN1B MOK SLC2A3 ALOX5 IQGAP1 IMP3 ALDH1A1 GDF15 XRCC6 RBM3 ENAH MAGED4 IGF2BP2 TOP1 MMP11 PLAUR MYC MUC6 MRGBP CCR6 HVCN1 PRDX2 CDH12 FCER1G LOX STEAP1 ESR2 TERF2 PFDN4 STAT3 SLIT2 KRT7 MAD2L2 MAGEA3 KLF5 TGFB2 AURKA ARL4C NR4A1 BGN TAGLN HOXB7 TPX2 C9 AGTR1 PSAT1 ENG MIF CDX2 THEM6 PODXL STRA6 FUT4 SLC3A2 CPE EGR1 NDRG1 CCNB2 HSP90AA1 REG4 MTDH GHR B3GNT6 IL33 FGF18 TMEM97 DPEP1 CCDC88A TSPO SNAI1 STMN1 OIP5 CLDN7 TIMP2 RND3 APEX1 JUN MMP21 S100A10 KRT20 CA9 HSPE1 MUC5B FOXC2 PSMA4 SERPINB5 HSPB1 GATA2 GPRC5A KITLG CD24 NUF2 CSNK2A2 PKM GPI MUC1 ATF3 HPSE AKT2 SPAG9 ODC1 NOX1 CFLAR FMNL2 ST6GAL1 WT1 MMP9 ENPEP ORM1 CDC42 TMPRSS4 TNN ONECUT1 RICTOR PTTG1IP YY1 ERBIN FGF2 TGFA TNFRSF10A PTGS2 POSTN HMMR EDNRA SLC2A1 CCNG1 FOXA2 GHRHR CXCR4 TIMP3 PARP1 SPARC MAD2L1 HUWE1 KCNH1 ACTR3 HMGA2 MDK NCOA2 CSNK1D MCM7 GGT5 NEDD9 CD177 MUC2 CRY1 ELAVL1 YAP1 NRP2 CRIPTO TNFSF13 HMGB1 PSMC6 LYVE1 HSPD1 SDCBP MZF1 TBXAS1 FJX1 PSMD10 HSPA2 ATP5F1A SERPINB2 GATA6 NTSR1 HEY1 NOTCH3 ADM IER2 CD34 SMARCA4 TGFB3 PROM1 MAPRE1 CDH17 SRC TWIST1 LYN ANGPTL2 LCN2 ASAP1

Column: 41598_2017_13092_MOESM2_ESM.xlsx-Supplementary_Table_3a-Unnamed_1
Caption: The strategy of this study is illustrated in Fig. **1**  Supplementary Table 1–7
Genes (629): ORM2 ARG1 H2AC14 RAP1B MST1 GGT1 COMP BAIAP2 MMP8 TGM1 CD53 GDAP1 TKT CD177 CAPN5 FOLH1 SPRR2A P4HB GNB4 SKAP2 ITGAM FAM151A PPP2R1A AMBP APOF HBG1 SDCBP APOA2 YWHAQ KALRN ITGB2 MFGE8 GLB1 XPNPEP2 RHOA CCT7 LDHA CALR ITIH1 LBP CFB GYPA ACTR2 PDLIM1 KPRP SERPINA3 INPP5D ACTN1 ELANE MGAM CTSA RAB11A HLA-B GRB2 VASP SPTAN1 SAA1 C1QC MPO GNA13 PPP1CB GSTP1 HRG MSN EPB41 HABP2 CLIC1 NCCRP1 PTTG1IP DIAPH1 ATP2A3 CFH LCN2 PSMA6 A2M LRP1 ENO1 ANXA4 GC CCT2 CFHR1 SAA2 OAF CASP14 C8A H1-2 GNAI2 S100A16 ANGPTL3 SELP PRKDC GNAQ RTN4 PSMA1 ECM1 KLKB1 MYCT1 CPN2 PTPRJ NLRP6 BCHE TTYH3 CD14 COL6A2 MAPRE2 ASPRV1 HBD PEF1 RAB5C DNPEP TSKU ATP5F1B SERPINB1 EMILIN1 C1QTNF3 DYNC1H1 ADGRG6 PKP1 ECE1 HMCN2 APOC2 COL6A1 MACROH2A1 ACTR3 GP1BB SERPINA10 PRKAR1A RASA3 APOB TLN1 TGM3 GGCT PSMB9 XRCC6 HLA-DRB5 PTX3 TGFBI XPO7 TAGLN2 PIP4P2 CR1 SLC44A1 PSMB3 OLFM4 CNDP1 ARPC3 CKMT1A PZP ESAM IGFALS PON1 EPS8 RAB14 DCD LAMP2 TMSB4X ARHGDIB SPTB ANGPT1 CORO1C GSTO1 CAT YWHAG CAVIN2 CD226 C4B SPP2 F12 PPBP ATIC PPIB EXTL2 SERPINA1 MUC5B APOC3 TIMP1 SVEP1 GP1BA PGK1 TSPAN33 FYB1 STXBP2 ABI1 STX11 BRK1 NIF3L1 LDHB RTN3 ICAM2 SLC7A1 C4A AZU1 F9 SERPINB3 CFHR5 FCGR2A CREBRF GLIPR2 ARPC4 NCKAP1 PSMA2 PODXL HLA-A UNC13D BIN2 SCAMP2 ATP1A1 CAPZA2 BASP1 PRDX2 IGLL1 LHFPL2 SLC2A3 HSPA8 AZGP1 KNG1 CAPN1 ARHGAP18 TYMP PRG2 C4BPB PKHD1L1 F13A1 HSP90B1 HPR ATRN BLVRB MME PRDX6 PSMA4 TFRC DBH LGALS3BP VDAC3 ANO6 CD151 APOC1 VCP H3C1 TSPAN14 TNC GYG1 HSPA5 SERPINC1 VTN F5 CCT3 RAB6B CPNE1 TF KCTD12 PSMB2 FLII MMRN1 TUBA4A IGLL5 EHD1 FGA MVP DNAH3 SFN F11R ARPC1B KMT2C TPI1 PSMB1 CANX MASP2 APOL1 ADAM10 DSTN ILK LTF F10 TXN SRC PYGL CTSD TGFB1 MMP9 INF2 HPSE ALOX12 APOE MYL12A ESYT1 GPRC5C CSTA KRTDAP CD59 LPL ARRDC1 C3 BPIFB1 ABCB6 PLG COLEC11 GPX3 TPP2 STEAP3 AFM C6 ANPEP PGLYRP2 PSMB6 RAP2B PDIA6 ACTR1A APCS WDR1 PF4 CLDN5 OIT3 FHOD1 ABCB11 TPM4 NCKAP1L S100A6 CFP MYH14 ACLY ALAD F7 VWF RAB8A CETP LYN CCT4 JCHAIN S100A12 TUBA8 EPX ADH1B CEACAM8 FTL CAND1 CTSG GAPDH SERPING1 ANK1 CD82 DPP4 TTR ANXA7 ITGB1 ALPL JUP BANF1 ACTB ADAMTS13 YWHAH LAMP1 HSPB1 SSC5D CPNE3 DNM1L ADIPOQ SNAP23 TWF2 GYS1 TM4SF1 ARL8B ITGA1 FGL1 SERPINB12 MUC2 FTH1 ZYX DNAH5 SERPINF2 VDAC1 CYB5R3 IPO5 COTL1 COL6A3 EEF1D CD36 PNP B2M B4GALT1 ALDOA DOCK1 LRRFIP1 VNN1 LIMS1 ARF4 C7 USP9Y STX7 PECAM1 NT5E PRTN3 C1R CPNE2 FCN1 PGD H2BC14 YWHAZ ITGB3 DSP PAICS WASF2 SHBG CIB1 TUBA1A ORM1 ANGPTL6 ANXA11 PPIA ARPC2 ALDH16A1 RYR2 BARD1 BST1 ATP6V0A1 MBL2 SLC1A5 C9 TUBB4B HEPACAM S100A9 CA1 RAC2 COLEC10 PLEK PSMA3 PSMA7 VNN2 CLU BSG PARVB ENTPD8 SLC4A1 APOM PCYOX1 PGLYRP1 EHD3 CAMP VIM CLRN3 ARF1 NAPA GDI2 PCF11 FCGBP SLC29A1 VCL INPP4A GSDMA EPB42 SELPLG FN1 CORO1A YWHAB SLC44A2 CA2 SEPTIN7 HP RSU1 FERMT3 PTPRB DSG1 GCA APOA5 ITLN1 CD9 ANXA2 PRKACB ENPP3 CD34 ITIH3 FGB C4BPA CAPZB GANAB CDC42 CFHR3 HSP90AA1 CD5L UGP2 PIP CALM1 HSPA1A CYFIP1 STOM F11 GNB1 DEFA3 PLTP RELN ARPC5 APOA1 TSPAN9 TNN TMPRSS5 PTPRA DERA CAPZA1 YWHAE CDSN ALOX5AP MYH9 AHSG CENPU HEG1 ITGA6 MASP1 FCN2 HBA1 LPA SPTA1 G6PD ENPEP CDH1 ANXA5 C2 RAB1A PSMB8 PTPRC FLOT2 FCN3 LRG1 QSOX1 PSMB5 WHAMM CP PKM ACTN4 S100A8 PDCD6IP CYBB EEF1G HBB GNAZ BAIAP2L1 APOH LYZ C1QB C5 HPX RAB27B PSMB10 APOA4 RETN SLC2A1 CRP MDH2 EFEMP1 SERPINA4 SYNE1 PROS1 LGALSL AQP1 FGG CFI BPI C8G CFL1 MGLL ANXA6 LTBP1 F2 PSMA5 MOGS RAB7A PDCD6 TUBB APMAP SAA4 PTPN6 PIGR FBLN1 ITIH4 PCBP1 ANXA1 CLTC PFN1 SERPIND1 F13B CCT6A C1S FCER1G GP9 C1QA S100A7 GNB2 FABP5 ITGA2 C8B EHD4 NUP210L GDI1 CD81 AGT FLNA A1BG CD63 ALOX15 CEMIP CAP1 PDIA3 MYL6 FLOT1 SLC3A2 H4C1 SBSN DSC1 DNAJB11 CD47 SRI ITGA2B RAB10 CPB2 SELENOP LGALS7 ARHGAP1 PM20D1 ARRB1 VAMP8 APOC4 ITIH2 UBA1 RNH1 ASAH2B ANXA3 PF4V1 PRG4 UBA52 APOD

Column: 41598_2017_13092_MOESM2_ESM.xlsx-Supplementary_table_5-Unnamed_1
Caption: The strategy of this study is illustrated in Fig. **1**  Supplementary Table 1–7
Genes (48): GRB2 HSPA5 TNN CEACAM8 TFRC CD9 XRCC6 PSMA5 SERPINB5 GSN ANXA3 OLFM4 METAP2 SLC2A1 C9 SLC16A3 ALDH1A1 TBXAS1 ANGPT1 S100A9 CSE1L C5AR1 HSPB1 SFN ANXA5 NEDD4 HSPA2 S100A8 FASN SLC1A5 CD177 ANXA4 CD81 S100A11 DPP4 ORM1 MMP9 ICAM1 LCN2 ANXA11 PODXL TPP1 ELAVL1 MUC5B FMNL2 C3 STAT1 EIF3E

Column: 41598_2017_13092_MOESM2_ESM.xlsx-Supplementary_table_7-Supplementary_table_7_Correlation_Matrix_between_target_peptides
Caption: The strategy of this study is illustrated in Fig. **1**  Supplementary Table 1–7
Genes (22): ANXA3 ORM1 ANGPT1 MMP9 ANXA4 SLC1A5 GRB2 TPP1 LCN2 MUC5B PSMA5 HSPA2 C9 SLC2A1 ANXA5 TFRC C5AR1 OLFM4 HSPA5 TNN ANXA11 CEACAM8
